Source: Rummagene, which extracts columns of genes from supplementary tables. Genes are given as human symbols even where the study used another organism, and not in the table's order.

Genes (12): BIRC3, CCDC148, KCNN2, KLF3, MAP7, ODC1, PPA2, PSME4, SIRPB1, SULT1E1, TADA3, TTF2
Column: 10682_2022_10175_MOESM2_ESM.xlsx-TableS2-Annotation
Caption: Supplementary file2 (XLSX 16 kb)

Paper: PMC9666582
